Paper: PMC8648465
Source: Rummagene, which extracts columns of genes from supplementary tables. Genes are given as human symbols even where the study used another organism, and not in the table's order.

Column: ECAM2021-7671247.nxml--Target
Caption: topology analysis of the PPI network was performed as shown in Figure 4 and **Table 2**  Key targets of PPI networkIL-6EGFJUNTNFIL10MMP9CXCL8MAPK1AKT1VEGFAFOSIL1BTP53
Genes (13): IL10 VEGFA IL6 EGF TNF MAPK1 TP53 IL1B JUN AKT1 CXCL8 FOS MMP9
